Paper: PMC10808966
Gene lists read by software from the paper's tables and supplementary files (Rummagene). Names were converted to human gene symbols, whatever the organism studied; row order is not kept.

Column: main.nxml-Table_2-Unnamed_0
Genes (20): NCAM1, MPO, CD14, KIT, IL3RA, MME, CD8A, CD34, CD19, PTPRC, ANPEP, CD22, CD4, FUT4, CD5, CD38, FCGR1A, CD7, CD33, CD2
